Paper: PMC6346099 (part 1 of 4)
Source: Rummagene, which extracts columns of genes from supplementary tables. Genes are given as human symbols even where the study used another organism, and not in the table's order.

Column: 41598_2018_37449_MOESM2_ESM.xlsx-Genes_from_Table_S3_A-Bcell
Caption: Supplementary Material
Genes (172): LNPK, KIAA1958, GAS1, SRSF1, PFAS, ADAMTS13, CPLX1, PKIG, ZNF75D, ASPH, LYRM7, TUG1, ACAP2, NPEPPS, NPRL3, ZFP91, MORF4L1, ATG13, PCLO, NENF, SS18, CAAP1, PIKFYVE, LPCAT3, SDHC, ANKRD10, SARM1, MTPN, STK35, NBN, MAP4K4, ZC3HAV1, ARID4B, NUDT1, RAVER1, CPNE3, MAT2B, ARHGAP17, MTM1, SHOC2, ZCCHC7, KCTD18, DENR, PCDHB11, CAPZA2, FAM135A, DR1, KDM5D, LAMP2, DOK7, LATS2, RNF41, CTCF, EPS8L2, SH3BGR, CMTM6, SLC71A2, NDRG2, KDELR2, KIAA1143, GID8, DESI1, TUBB4B, RFT1, ANP32A, RIMOC1, UBE2B, NDC1, MINPP1, ADSS2, HNRNPH2, ACBD3, SMAD2, MRPL42, SELENOT, RAB8B, SEC62, SLC45A3, SRSF9, NR1D2, FGF2, UBE2G1, GOLM2, AFF1, CSDE1, CLINT1, DNAJB6, DYRK1A, LYPLA1, TAOK1, CRLF3, SPOPL, RMND5A, ANXA7, ABHD2, ACOT2, NEDD1, CD164, PRPF39, LEPR, CTDSPL2, CHMP1B, GPBP1L1, SPG21, NPTN, ARL6IP1, DEAF1, SEC63, NEK7, TRMT1L, ARLN, LSM1, KIAA0232, RAB5B, RAB2A, LRCH1, ZNF219, HPS3, ARMC8, CCDC117, DCK, PTPRJ, USP44, GMCL1, UBR3, STS, MED23, HMGN4, KDM3B, HHAT, PPP1CB, CUL3, SYPL1, MAP3K1, MKLN1, ZC3H7B, SYVN1, PIK3C2B, CALM1, PDZD8, VPS13A, USP6, BMERB1, YTHDC1, GOLPH3, PCDH9, PTMA, ZEB2, PTP4A2, LCOR, GALNT2, SOAT1, MPST, HOPX, VMA22, LRRC47, TRIM34, LYRM1, DCAF11, ITGA6, ARF1, RBM4, XRN1, PRKAR1A, CASD1, SAR1A, SMAD4, RBM3, SMS, ACOT1, NR3C1, SRBD1

Column: 41598_2018_37449_MOESM2_ESM.xlsx-Genes_from_Table_S3_A-Unnamed_3
Caption: Supplementary Material
Genes (49): AKAP7, CNR1, ARID4B, LRCH1, CSK, SEC61G, SMAD2, RBM4, APLF, ANXA7, VMA22, SRSF3, RNF41, DNAJC7, NR3C1, MRPL42, ADSS2, GID8, USP46, PPM1B, UBE2N, MINPP1, DYRK1A, FAM135A, VPS13A, LRRC49, SRBD1, RBM3, LCOR, SAR1A, LSM1, DNAJB6, LEPR, SH3BGR, HPS3, MBTPS1, PIKFYVE, MAP3K1, ARL6IP1, GOLPH3, KIAA0232, ANKRD10, MKLN1, ATL3, ZDHHC14, CTCF, RMND5A, PTMA, IQCB1

Column: 41598_2018_37449_MOESM2_ESM.xlsx-Genes_from_Table_S3_A-Unnamed_5
Caption: Supplementary Material
Genes (5): LEPR, MXD4, GPN2, MTF2, ATL3

Column: 41598_2018_37449_MOESM2_ESM.xlsx-Genes_from_Table_S3_A-Unnamed_13
Caption: Supplementary Material
Genes (155): SLC2A6, COX11, AKT3, EPS8, SIRT3, SPTSSA, PRKAR2B, PDLIM1, MORF4L1, CHML, STK24, RAD51C, SLC25A5, NAA15, ALCAM, VIL1, ABCC3, ENKUR, BORA, VMA22, CAMSAP1, GP1BB, MYLK, NDUFA5, DDX24, TMEM45A, ATP1B1, ERRFI1, FCRLA, MRPL3, CMPK1, TMEM161A, STARD7, VEPH1, POU2AF1, PTMA, GNG11, NDC1, AGK, TBCD, TCEAL5, NIPA1, SPOCD1, PLA2G12A, PF4, BECN1, RPS3A, EIF4A1, ROBO3, MCUR1, MAPRE2, ZNF32, MSANTD3, CERS6, IQSEC2, SPX, GFER, CCDC88A, METAP2, SNX25, ZNF506, R3HDM1, RBM3, CLU, URI1, WDR70, GNAZ, MPRIP, GRWD1, COMMD6, DNAAF9, TUBB1, CELSR2, F13A1, ZNF337, GNB5, PRICKLE3, TSR1, ABI2, GOLM1, DNAJB6, NAP1L1, DERL1, RSL24D1, MAP3K7CL, STRAP, GFOD1, LNPK, TSPAN33, PDGFC, MFAP3L, PGRMC1, DNM3, NSD2, CYCS, SLC13A2, CALD1, LCN2, GTPBP4, CAND1, LIPC, MYBL1, FAM169A, PDE5A, CD9, ARL14EP, BLOC1S6, CFAP97, KPNA2, PTGS1, RAB4A, TRAPPC3L, STAT4, BCKDHB, MNAT1, TTC19, BANK1, IRF8, TMEM230, PLOD3, PDGFA, ARHGAP21, VPS4A, TMSB4X, ARID2, C1orf216, TCF12, ZC4H2, ELOVL7, SLA2, SATB1, HSPA9, S1PR5, ARMCX6, LEPROT, AKAP19, NRGN, RMND5A, CAVIN2, MTPN, JAM3, PPBP, UCK2, NR1D2, OIP5, YPEL1, GRAP2, RHOBTB1, NSMCE3, TMEM64, LTBP1, ADI1, CTDSPL, CDC14B, MTR

Column: 41598_2018_37449_MOESM2_ESM.xlsx-Genes_from_Table_S3_A-Unnamed_14
Caption: Supplementary Material
Genes (339): KPNA2, TOMM5, FCRL1, TGFBRAP1, PFDN1, VWA8, CAVIN2, LCN2, ERRFI1, MIEF1, MAFB, UQCC2, OTUD4, MCUR1, CEP126, TSR1, NAA15, PGRMC1, PLA2G12A, POLR1F, CDC14B, PHC1, GFOD1, CTDSPL, WDR11, URI1, YPEL1, ZNF256, PROS1, RDH14, IRF8, ROBO3, ZNF644, SEL1L3, NSMCE3, APP, CNPY2, S1PR5, HECTD1, VEPH1, RAD51C, GABPB2, EFCAB7, STX1A, ZNF83, VIL1, STRAP, GAS2, MORF4L1, ACVR1C, SLC25A36, CAND1, EIF4A1, CD96, BMS1, TMPRSS5, NLK, CXXC5, LTV1, PLOD3, BCL2L2, NR1D2, HOMER1, LARP1B, P3H3, DDX21, ZNF32, ALG9, PMEPA1, DNAAF9, TYW3, DZANK1, SC5D, PF4V1, MSANTD3, MNAT1, ZNF365, BCL7C, ARMC8, MAP3K7CL, SCML1, RPAIN, BNIP1, PDE5A, CELSR2, THAP2, NUCKS1, SNX25, AGK, TMEM64, EIF2AK3, TUBB1, CCDC50, CACNA2D4, TPCN1, TCF12, AKAP1, FGFBP3, TCEAL5, SLA2, ALCAM, ZNF3, ZNF320, MYLK, DOK7, ARID5B, DDX24, CHIC1, STK24, GNB5, ZNF22, FOXO1, CERS6, DNAJC19, TMSB4X, NDUFAF5, SREBF2, GP1BB, CATSPER2, PTGS1, SUPV3L1, KLHDC8B, NR2C1, AKT3, HDAC3, ACTR1A, BORA, POU2AF1, NDUFA5, TRAPPC3L, BLOC1S6, GGA2, THUMPD2, CAPN2, METAP2, CMPK1, MEIS1, NIPA1, MGAT3, RORA, PDCL3, SRFBP1, NNT, HRAS, ZHX3, ZNF551, FAM169A, CLU, WDR70, DNM3, SCRN1, KCNJ14, FCRLA, IQSEC2, SIRT3, INSR, SPRYD3, GNAZ, MICU3, TMEM161A, TFDP2, R3HDM1, TBCD, JMY, TMEM50B, EBF1, DIS3L2, NDC1, SPOCD1, ARID2, MRPL54, PDGFA, SLC25A5, TIPE1, ADPRM, ASB13, RBM19, VPS4A, CEP95, GRAP2, SLC39A3, SLC6A6, VPS13A, OSBPL3, COMMD6, GOLM1, GAS2L1, PPBP, ARL14EP, RPAP1, PACS2, RHOBTB1, CRYL1, ATP1B1, TSHZ1, SMYD3, SPX, LNPK, CLEC1B, CD9, BCKDHB, SNRPD1, ADI1, LRBA, NAP1L1, COX11, ENKUR, BLNK, SPEF2, F13A1, AHNAK, CAMTA1, ELOVL7, STAT4, USP31, RPS3A, CCDC6, FAABTP, TMEM45A, EPB41L2, MATR3, PF4, NOMO1, BANK1, CAMSAP1, TSEN54, ATXN7L1, MYO9A, BTG3, METAP1, KLF8, ARMCX6, CARD11, MRPL3, CCDC88A, XPO4, DENND5B, RAB40B, NOC2L, TM2D2, ABCC3, GTPBP4, MYBL1, PTK2, RIC3, ZNF74, PLEKHA1, PLCXD1, LTBP1, GNG11, MPRIP, SLC24A3, AHR, RP9, PDS5A, RABGAP1L, CYCS, NUDT11, CAMK2N1, FLT3, CHML, SLC25A26, RTTN, LIPC, HLCS, GTPBP3, C1orf54, SLC12A2, ZC4H2, TXNDC11, UBA5, SENP2, ARHGAP21, GOLT1B, MXRA7, CEP57, ABI2, CALD1, SNRPA1, PRKAR2B, HSPA9, NUP155, NRGN, TTC19, NOB1, AKAP19, TPD52, METTL2A, GFER, WDR26, ATL1, TSPAN33, ZNF577, ACBD6, ARMC1, RAB4A, OIP5, JAM3, ETF1, CFAP97, PIP4P1, MINPP1, RSL24D1, LIMS1, TCEAL8, TMSB15B, SLC13A2, BIVM, USP40, PTMA, PDLIM1, DNM1L, ZNF337, USP51, MTR, DCTD, CAND2, MFAP3L, PRICKLE3, C1orf216, HNRNPA1, PDE4D, MS4A1, NSD2, SDHD, WARS2, SLC2A6, FMO4, PHLPP2, UCK2, DEXI, LMO7, FLAD1, SLFN13, P2RY12, TCERG1, SATB1, EPS8, RTN4IP1

Column: 41598_2018_37449_MOESM2_ESM.xlsx-Genes_from_Table_S3_A-Unnamed_15
Caption: Supplementary Material
Genes (147): IRF8, VEPH1, ATXN7L1, C1orf216, MCUR1, MS4A1, MT-CYB, CAND1, NAP1L1, HDAC3, ENKUR, ATL1, SC5D, SNX25, TTC19, PRKAR2B, CDC14B, SLC6A6, MTR, SLC25A26, BLNK, ARHGAP21, CYCS, SLC13A2, CAMSAP1, TUBB1, SREBF2, THAP2, FAM169A, P3H3, DDX24, RPAP1, ZFP82, ZNF337, KCNJ14, PROS1, TTC28, SLC25A5, RAB4A, MPRIP, OIP5, EFCAB7, CLU, NIPA1, DNM3, TCF12, PLA2G12A, MSANTD3, OTUD4, GOLM1, USP40, P2RY12, PGRMC1, TMEM161A, MFAP3L, COX11, EBF1, CD9, MYBL1, MYLK, TIPE1, NSMCE3, USP31, SLC24A3, GP1BB, GABPB2, IQSEC2, PF4, PDE5A, BCKDHB, DNAAF9, USP51, PPBP, URI1, AGK, GNAZ, AKAP19, UCK2, POU2AF1, LIMS1, R3HDM1, CHML, BANK1, TSR1, HOMER1, PRICKLE3, RAB40B, CAVIN2, ROBO3, LIPC, SPOCD1, RHOBTB1, ARMCX6, EPB41L2, MRPL3, RPS3A, BORA, EIF4A1, NRGN, NDC1, DENND5B, GGA2, CHIC1, GFOD1, S1PR5, TTC3, COMMD6, SLA2, CTDSPL, FLAD1, TMEM64, AKT3, ABCC3, TSPAN33, GRAP2, FCRLA, ELOVL7, CFAP97, CATSPER2, EPS8, ZC4H2, MAP3K7CL, NOMO1, GNB5, PDGFA, SPRYD3, PLOD3, F13A1, CALD1, CARD11, PTGS1, MNAT1, TMSB15B, ALCAM, JAM3, PDLIM1, ZNF320, SPX, METAP2, VIL1, GNG11, PTMA, NAA15, GAS2, TRAPPC3L, RAD51C, STAT4

Column: 41598_2018_37449_MOESM2_ESM.xlsx-Genes_from_Table_S3_A-Unnamed_16
Caption: Supplementary Material
Genes (50): USP40, CLU, EFCAB7, CTDSPL, SPX, NAA15, VIL1, TTC28, TMEM161A, POU2AF1, EPB41L2, JAM3, MTR, MAP3K7CL, SNX25, ZNF337, PDE5A, COX11, FCRLA, MYLK, DNM3, PDLIM1, GFOD1, RAB4A, IRF8, IQSEC2, SC5D, CAVIN2, PLOD3, NDC1, SPOCD1, DNAAF9, PGRMC1, MYBL1, TUBB1, TIPE1, BCKDHB, SPRYD3, FAM169A, TRAPPC5, MRPL3, ZNF320, ATXN7L1, S1PR5, CHML, RHOBTB1, ALCAM, THAP2, BANK1, JUND

Column: 41598_2018_37449_MOESM2_ESM.xlsx-Genes_from_Table_S3_A-NK
Caption: Supplementary Material
Genes (48): TTC7B, VCL, C5orf58, CDK2AP1, RAB4A, PPBP, CLU, KIF2A, PDLIM1, VIL1, CTDSPL, NCKAP1, LIMS1, MPIG6B, ITGB3, CMTM5, ALOX12, CD226, ABCC3, VEPH1, GAS2L1, F13A1, MLC1, RASL10B, TUBB1, PF4V1, SYTL4, MMRN1, PDE5A, PGRMC1, NRGN, PRKAR2B, CAVIN2, MYLK, CDC14B, CCDC92, CXCL5, PLA2G12A, CPNE5, GP1BB, PF4, SLA2, MMD, DNM3, P2RY12, GRAP2, TSPAN33, MOB1B

Column: 41598_2018_37449_MOESM2_ESM.xlsx-Genes_from_Table_S3_B-Bcell
Caption: Supplementary Material
Genes (159): BOD1, GAB1, IGSF22, ZNF780B, PHB1, NKIRAS1, BHLHE41, CCDC88A, BLK, EIF1AD, TCFL5, CHST11, WDFY3, TRPM3, KDSR, CETP, MRAS, RBM12, SP8, ZNF8, UQCR10, DOK5, FAM110B, OSBPL3, MOB3B, TPT1, TMEM179, DMKN, MIA2, HTR4, GCC2, L1TD1, TXNL1, ADGRG1, COA1, ZCCHC17, CCT6B, AAR2, IMPACT, NIBAN3, MYO10, B3GALT4, SORCS2, PDE4DIP, GNG7, MICOS10, CFAP70, RHNO1, TMPRSS13, TCF4, STAG3, PABIR3, TESMIN, ELP1, FOXD2, FOXP1, FAM43A, DAZAP2, ADGRF3, PHGDH, SH3PXD2A, NT5E, MRPL14, UQCRC2, HHLA1, NR3C2, SLC2A5, MPP1, PLOD1, MRPL20, HOXA6, POLR2I, FANCD2, LYRM4, ZNF395, HRK, TMUB2, LRIG1, SARNP, TPCN1, RET, TMEM218, DPP4, PRKCB, C6orf52, HTATIP2, KCNQ1, DUSP26, DNASE1L3, ZFAND2A, CYTIP, PIP4P2, PIGK, KLF3, SYBU, HIF1A, TEX10, KCNH2, SLC22A23, CR2, DCAF10, PRKACB, CKAP5, ADM2, MRPS18B, SPINT2, SIK3, PSMB1, GPR65, NUDT4, NUFIP1, TAFA1, BCL2L12, PPP1R9A, ABCA6, FLNB, GCAT, ZNF707, MOXD1, EFCAB3, NAV2, SYVN1, METTL8, NHEJ1, SSPN, NSDHL, KLF8, FARP1, PLPP3, WASHC2C, DGUOK, AKAP7, DBNDD1, ZNF415, SETD3, CCRL2, CMTM1, MXRA7, ADAT1, NUDT12, TSLIG1, DOK7, OSGIN1, SLC18A3, RASD1, IL18, ZFP57, RPL23A, AXIN2, MID1, SUSD4, FAM169A, DEPDC5, FAM168B, CDHR1, RHBDF2, ZNF629, KIRREL2, PTAR1

Column: 41598_2018_37449_MOESM2_ESM.xlsx-Genes_from_Table_S3_B-Unnamed_3
Caption: Supplementary Material
Genes (98): KCNQ1, UQCR10, TAFA1, SYBU, FOXP1, MOXD1, HTATIP2, IMPACT, TPCN1, PHGDH, GCC2, NUDT4, NUDT12, TNIK, TRPM3, ADM2, ADGRG1, SMPDL3A, RHNO1, DOK5, RFTN1, HTR4, ZCCHC17, ADGRF3, PLPP3, GPR160, ATF7, METTL8, C6orf52, GNG7, SYVN1, PRKACB, SLC30A2, NEO1, SSPN, PRND, POU2AF1, ZNF395, HIF1A, SLC18A3, NT5E, SLC2A5, SHFL, CA5B, CCRL2, SPEN, FGF2, MOB3B, CMTM1, NUFIP1, NIBAN3, CFAP70, FAM110B, KDSR, STAG3, NR3C2, FAM169A, FOXD2, TMPRSS13, FARP1, ZNF629, DEPDC5, RGPD2, IGSF22, DOK7, CCT6B, NKIRAS1, GCAT, LARGE1, AKAP7, ZNF415, SP8, LPO, GPR65, SH3PXD2A, CETP, MYO10, PABIR3, HRK, OSBPL10, BHLHE41, ZFP57, SSX2IP, RBM12, RGS5, PMEPA1, KIRREL2, TSPYL5, TMEM200A, CNR1, DMKN, KLF3, AXIN2, SUSD4, MID1, FLNB, SORCS2, PPP1R9A

Column: 41598_2018_37449_MOESM2_ESM.xlsx-Genes_from_Table_S3_B-Unnamed_4
Caption: Supplementary Material
Genes (37): SH3PXD2A, FGF2, NKIRAS1, FARP1, GCC2, NUDT12, BHLHE41, DOK5, PLPP3, SLC2A5, CNR1, DEPDC5, APBB2, TRPM3, NIBAN3, SHFL, CA5B, PPP1R9A, AXIN2, AKAP7, FLNB, GNG7, TBC1D9, PHGDH, OSBPL10, SSPN, DMKN, METTL8, ZFP57, IGSF22, MID1, HIF1A, HRK, STAG3, MOXD1, CMTM1, KIRREL2

Column: 41598_2018_37449_MOESM2_ESM.xlsx-Genes_from_Table_S3_B-Unnamed_5
Caption: Supplementary Material
Genes (24): SLC30A2, HIF1A, CNR1, FLNB, SH3PXD2A, PPP1R9A, PLPP3, GNAO1, AXIN2, CYFIP1, SLC2A5, GNG7, MID1, HRK, TBC1D9, FGF2, DENND5B, SP8, STAG3, IGSF22, DOK5, NUDT12, APBB2, OSBPL10

Column: 41598_2018_37449_MOESM2_ESM.xlsx-Genes_from_Table_S3_B-Unnamed_6
Caption: Supplementary Material
Genes (15): OSBPL10, GNG7, CA5B, CYFIP1, FGF2, AXIN2, CNR1, APBB2, DENND5B, NUDT12, SLC2A5, SLC30A2, SH3PXD2A, TBC1D9, STAG3

Column: 41598_2018_37449_MOESM2_ESM.xlsx-Genes_from_Table_S3_B-Unnamed_7
Caption: Supplementary Material
Genes (14): LAMC1, IGLL1, SLC2A5, STAG3, SH3PXD2A, APBB2, AXIN2, MOXD1, CYFIP1, TBC1D9, CNR1, DENND5B, GNG7, OSBPL10

Column: 41598_2018_37449_MOESM2_ESM.xlsx-Genes_from_Table_S3_B-Unnamed_16
Caption: Supplementary Material
Genes (7): BCL2L2, ZDBF2, KDM5D, GIT1, MID2, GOLPH3, ASF1A

Column: 41598_2018_37449_MOESM2_ESM.xlsx-Genes_from_Table_S4_females-PCB156xBcell
Caption: Supplementary Material
Genes (39): PIKFYVE, SAR1A, LRCH1, ATL3, MBOAT1, SLC23A2, DTWD2, ATG3, DRC4, USP6, MAP4K4, ANKRD10, MINPP1, ANXA7, HPS3, FAM161A, MXRA7, CTCF, CD24, YTHDC1, TMEM165, GPSM2, GOLPH3, EPHB2, RBM4, UBE2N, LEPR, RNF41, MXD4, EIF4E3, GAPVD1, PSMB3, RMND5A, ZDHHC14, DYRK1A, THAP12, SRBD1, CYRIB, MKLN1

Column: 41598_2018_37449_MOESM2_ESM.xlsx-Genes_from_Table_S4_females-PCB170xBcell
Caption: Supplementary Material
Genes (10): ATL3, LEPR, MBOAT1, EPHB2, DRC4, ANKRD10, MXD4, SLC23A2, ZDHHC14, FAM161A

Column: 41598_2018_37449_MOESM2_ESM.xlsx-Genes_from_Table_S4_females-PCB170xNK
Caption: Supplementary Material
Genes (16): TRAPPC1, PITRM1, PDLIM1, IRF8, HERC2, IKZF2, XPNPEP1, GRAP2, RPN2, SREBF2, MT-CO3, TSPAN33, PSMD5, PRKACB, RASL10B, PODXL

Column: 41598_2018_37449_MOESM2_ESM.xlsx-Genes_from_Table_S4_females-PCB180xBcell
Caption: Supplementary Material
Genes (99): SRBD1, SAR1A, VPS13A, DTWD2, PIKFYVE, KRCC1, ANXA7, PDZD8, FAM161A, EIF4E3, RAB5B, FAM135A, USP46, THAP12, FYB1, YTHDC1, LRIG2, GAPVD1, MAP4K4, FCHSD2, RNF41, MBOAT1, SMAD4, CSK, NFYC, SP140L, CPEB4, RRM2B, CRTAP, SNX13, GPSM2, CELF2, DYRK1A, MXD4, NFAT5, HPS3, ZDHHC14, DRC4, UBE2N, PMEPA1, TRANK1, GOLPH3, VAPA, ZFP91, MED23, RMND5A, SMAD2, LEPR, TRAPPC13, ATL3, TARDBP, CCNG2, RAD17, FBXO46, ZFAND6, TMEM165, RICTOR, CYRIB, MINPP1, KIAA0232, CNR1, CSNK1E, ITPRID2, PLEKHG1, C2CD3, GID8, MKLN1, ANKRD10, MPHOSPH8, SLC23A2, HNRNPA3, MTRF1L, DENND5B, TRERF1, LRCH1, SMG1, CDKN2AIP, CTCF, PSMB3, DCK, VOPP1, PDLIM5, ZMYM2, NREP, CD24, TMEM230, IFNA4, USP6, MXRA7, ATG3, OTUD4, RIPK2, ARL6IP1, BOD1L1, INTS3, CDK12, RBM4, SRSF3, ATP2C1

Column: 41598_2018_37449_MOESM2_ESM.xlsx-Genes_from_Table_S4_females-PCB118xBcell
Caption: Supplementary Material
Genes (827): PPM1D, QRICH1, VPS4B, ELAPOR1, RNF168, SFMBT2, RAP2C, RFT1, FBXO10, MSL3, ARK2N, TMEM165, TRIM36, EHD4, PIK3C2B, AGPAT5, CASP8, BLNK, AP1AR, TMEM41B, VMP1, RMI1, HNRNPA3, PKIG, HPS3, ZMAT3, MOB4, RPL22, NPRL3, PDZD8, PISD, SLC25A15, DNAJC7, ZC3HAV1, ZEB2, PPP1CB, CEP164, USP19, RGP1, TRMT1L, ALKBH2, HERC4, IRF9, RBM3, SLC6A6, ACBD3, PGRMC2, GALNT2, FAR1, TRERF1, RIMOC1, PSMB3, SETD1B, RIPK2, TGIF1, YWHAZ, PHF21A, ZSWIM6, ZNF48, TRRAP, CCNG2, CYP2U1, HNRNPUL2, ZNF503, RCOR3, LMAN2, IL36A, SARM1, OLA1, SYCN, PEX5, SUPT20H, OTUD1, LIN9, FMR1, NHS, BLTP1, NRF1, PAFAH1B3, TTC38, ZBTB6, PTEN, SPTLC1, F11R, SEC24B, TOPORS, RBM4B, TARDBP, GPBP1L1, KCTD5, CERS4, OTUD4, NSD1, ITGA6, SLC60A2, RNF34, CNN2, AKAP7, ANKHD1, DDX59, UGDH, NEK7, TLNRD1, KRTAP13-2, CNOT8, LYPLA1, PSAP, ZNF28, STRBP, UPF2, APLP2, ZBTB7A, ATP6V1B2, CYRIB, FAM53B, MGAT2, PABPC4, IGSF22, ARF6, FAM133B, AFF1, PCGF5, UBE2E2, RAB8B, KRCC1, RCAN1, PCLO, TUBGCP3, PLRG1, STARD3NL, UBE2N, CSGALNACT2, POLD3, TM9SF1, CTCF, HLA-DPB1, C5orf15, ACAP2, WDR44, PGK1, PHF2, TMEM184B, RPN1, IGF2R, BPTF, RNPS1, SH3PXD2A, GAPVD1, LEMD3, YIPF5, CUL3, HIC1, DCAF11, RRM2B, PRDX1, FCHO2, SIRPA, LNPEP, DDX3X, ZNF703, PNPT1, CEP83, PFAS, RPUSD4, NSMCE1, MAP4K4, VIRMA, CSNK1E, VPS35L, RPL21, USP6, MTG2, ANO10, CREBL2, DNAAF2, EXOC8, ASAH1, IGLL1, PPM1B, STK38, ACOT1, WNT10A, ZBTB44, RTN3, DBNL, MRFAP1, KATNBL1, RNFT2, MINPP1, DNAJC10, EAPP, CUL5, IDH1, HYCC2, DHTKD1, PLCL1, BRK1, APAF1, TAF4B, HHEX, PCDHB11, UBR2, ZFP91, HNRNPC, SELENOT, DENND1B, RRN3, ZMYM2, PRELID3B, BMERB1, TIMELESS, VPS41, COPS7B, VAPA, MT1F, MSL2, RTF1, ARL6IP1, WAPL, HLA-DOA, USP25, STAG2, VIPR1, ZYG11B, HIPK2, SRBD1, GPR153, MAP3K1, TNPO1, DZIP3, ARPP19, C9orf72, SAR1A, CWF19L1, UBE2T, ESCO1, KBTBD7, USP32, PHF20L1, PTMA, ELP3, ARFGEF1, ELAVL1, NUCKS1, GNA13, IQCB1, PTPN11, ELOA, TMEM50B, AK4, LATS2, CAMTA1, STK35, FHIP2A, SPICE1, CHDH, ARCN1, SMAP2, CUL4B, DYNC1LI2, C3orf62, CCNY, NRIP1, BECN1, ZNF530, MAPRE2, DMXL2, USP46, PARVG, KCTD18, KLHL2, UBFD1, ZNF280C, FAM8A1, WDFY1, KIAA1143, GALNT1, KDM5B, SPIN2B, TBC1D20, ADAMTS13, UNC119, PRR14, IPO5, PPTC7, THAP12, CIRBP, LANCL1, OAT, GID8, SMNDC1, ACP3, USP44, LYRM1, ATP6V1A, ZCCHC7, UBE2G1, CELSR2, TOR1AIP1, SAFB2, RHOT1, SDHC, LRRFIP2, ELL, LRRC49, MTHFD1L, XPNPEP3, NCOA5, GLUL, CTDSP2, IZUMO4, FBXO3, PLGLB1, NPEPPS, TUG1, FBXO34, ADPGK, RHNO1, INCENP, LARP4B, PUM1, GK5, MAT2B, ATP2C1, FKBP1A, ATF5, RER1, UBE2M, DENND5A, MAP3K12, RHOBTB2, ABHD2, SPG21, UBE2B, DOK7, TAOK1, STAG3, CHTF8, TNRC6B, ZBTB24, PIGL, CD79B, CELF2, ARID4A, TAF2, IFNGR2, SNIP1, BAZ2A, SLC30A7, SUB1, LSM1, NT5E, STS, DNAJB14, RNF141, BOLA3, SEC24A, RPL23A, RB1CC1, EZR, CRTAP, CLASP2, IGF1R, SOS2, PDAP1, SPMIP8, SPOPL, SEC61G, MYO6, TP53INP1, NFAT5, TRANK1, GCA, SMARCA2, LNPK, PTPN9, TOR4A, CLINT1, RNF41, PIK3R3, KIF1B, CTU1, CCDC191, AMMECR1, GPKOW, MSL1, SNX13, HSPA4, THTPA, IFNGR1, TCF19, CAPZA2, CDKN2AIP, FCRL1, PRPS2, TNRC18, CANT1, IRF2BP2, ATXN7L1, CMTM6, MED23, JRKL, SVIL, PRKAR1A, PHF20, ZNF207, KIAA0232, RICTOR, PRRC1, GPX7, SHOC2, SOBP, CTDSPL2, RAB28, TRIM34, ZFC3H1, PPP3CA, JMY, CCDC85C, PRPF39, SAYSD1, PKNOX1, STAT3, TGFBR2, NR1D2, ATAD5, PPP4C, LMBRD1, RAVER1, C2orf68, ERLIN2, GSN, PIKFYVE, UBE2W, TMEM123, RNASE6, ZNF414, PTPRJ, RYBP, BTG1, SYCP2, C1orf50, EBPL, ZNF75D, SPRYD3, ACOT2, IKZF5, CPNE3, ATP2A2, TMEM168, VPS13A, CSK, SP3, ARLN, FRA10AC1, PRRC2C, ATG3, OSBPL8, BRI3BP, ASPH, FBXW7, RP9, HEATR5A, POLR3F, MTHFD1, NCR3, KDM1A, SDCBP, PKN2, PPP1CA, SMAD2, ZBTB14, NONO, HNRNPK, ST8SIA4, STAMBP, DPAGT1, CEP135, ELK1, CDK9, BRWD3, TJAP1, ACOX1, CNOT6L, ARF1, SSH1, BRD10, PJA2, BCKDHB, CCDC117, ENO2, CPEB4, DYRK1A, KDM6A, SPAST, ACBD6, TCF12, ARF5, UTRN, CRLF3, ASPM, MAT2A, RUSF1, SMAD3, SEC62, SIN3A, FKBP7, SLAIN2, IQGAP1, LPCAT3, TMEM263, DESI1, RNF169, MCM9, BEND5, SRFBP1, SPINT1, PDLIM5, ATG13, EPS15, CAAP1, LTC4S, INTS3, RALGAPB, RAB5B, DENND5B, MS4A1, NDC1, SLC20A1, SRF, IRAK1BP1, CREBZF, NDEL1, ZC3H7B, MAGEE1, ITPRID2, PCDH9, TNFRSF9, MBTPS1, CLN8, SMS, NUP58, TSHZ2, HMGB3, PARP3, TMEM62, CYP4V2, ZFAND6, BEND3, FYB1, USP15, VOPP1, BOD1L1, C3orf52, SMARCD2, CUL4A, UBE2K, PARP8, FAM161A, ERG28, RASGRP3, AGO4, PPP4R3A, HS3ST3B1, MYL6B, SLC9B2, ARRDC3, GOLM2, LRRC1, U2SURP, TMPO, PLEKHA2, MORF4L2, ACTR2, BKGD, FAM135A, ASB8, GPSM2, SP2, G3BP2, SLC45A3, CPSF7, TRIM8, MBOAT1, SLC35A5, SLC2A8, SLC4A8, FLCN, CPLX1, ATG16L1, MYO15B, DPYD, NPTN, ZBTB2, CCND2, ATRX, TANK, POGZ, MTDH, TAB3, KCNH6, IDH3B, KRAS, ZBTB18, MTCL2, NBN, HOPX, MYO9A, MTMR1, TPM3, PGS1, NEFL, HIPK3, PHACTR2, STAU1, ACSL4, BIN3, PTP4A2, APOL1, CD164, XYLT1, H3-3A, MNT, DTWD2, CAMKK2, HIPK1, NDRG3, NFKBIZ, KCNMB4, IGLL5, CCSAP, MKLN1, SPRTN, STX7, NIPSNAP3B, KLF8, CEP192, ARHGAP17, MTPN, ASB3, HHAT, SRSF9, SLC71A2, RBM4, CEP43, UBR3, ARID5B, FCGBP, OSTC, ATF2, DNAJC14, EPS8L2, PSMB2, SYNGR2, ZNF217, ZNF451, ANP32A, ASB7, SH3BGR, SS18, ZNF236, CHERP, CCDC186, TRIM21, AEBP2, PDE6B, EDEM3, CSDE1, SSR1, BCL10, ARID4B, ERCC4, EXOC5, NEURL2, SRPK2, API5, PTBP3, LSM14A, YTHDC1, ATP11A, PUM2, RPL30, ABI1, THRAP3, TIGIT, SMG7, TRAPPC13, PRKAR2A, SEC63, KLHDC1, MORF4L1, CYCS, USP34, SRRM1, RAB2A, FBXO46, PPP6R3, SSU72, EI24, ARMC8, ALKBH5, HNRNPH2, DYRK2, MPHOSPH8, ZNF219, MYH9, FCHSD2, SLC7A6, BLK, GIT2, AGRP, ROCK2, ANXA7, ERO1B, IVNS1ABP, AKIRIN1, PRKDC, CALM1, LRCH1, TMEM230, FGF2, MRPS27, EP300, MTM1, KLF2, DNAJB6, EIF4EBP2, SRSF1, SPATA31G1, EPS8, USP8, RMND5A, CLASP1, LSS, CASD1, NDUFA10, SPEN, ANKRD10, TVP23B, OSTM1, PPP6R2, DEAF1, ABCB10, SOAT1, GNAO1, KMT2C, TRIM5, CHMP1B, SPTLC2, ASCC1, PAM, SKIL, ZNF786, CEMIP2, MED28, LRRC47, KIAA1958, CDKN1B, L3MBTL3, TRAPPC2L, ZDHHC14, GCC2, DR1, NUFIP2, LITAF, LCOR, CD1A, FCSK, RIPOR2, EIF4B, WBP1L, SENP2, PPFIA1, HOOK3, LRRC20, NR3C1, NFYC, FBXO30, CLN3, GRB2, RCBTB1, S100A4, NUP153, TBC1D9, FAM169A, RSF1, CYLD, CAMSAP1, BAIAP2, AMER1, EIF2B2, KDM1B, SNX15, SRSF3, MAML1, C6orf47, SYVN1, GALNT3, GOLPH3, COP1, SMAD4, BBS10, VMA22, AIRIM, KDELR2, BTBD10, PEX11B, DIDO1, IFT74, CDK12, TMBIM4, ADSS2, MRPL42, MYC, SYNE2, TXNDC9, FAM199X, GNB1, RNF149, B4GALT5, KDM3B, NFYA, TMX4, FAM229B, DCK, LEPR, HLCS
